Paper: PMC10242934 (part 8 of 9)
Gene lists read by software from the paper's tables and supplementary files (Rummagene). Names were converted to human gene symbols, whatever the organism studied; row order is not kept.

Column: 12967_2023_4211_MOESM7_ESM.xlsx-RMB_metab_UMAP_DEG-Cluster_14
Genes (379): AACS ABCA1 ABCC8 ABHD5 ACAA2 ACADVL ACHE ACOX1 ACSL3 ACTB ADCY1 ADSL AHCYL1 AK3 AK4 AKR1A1 ALDH7A1 ALDOA ALG9 AMD1 APOE ARF1 ARFGEF2 ASAH1 ASNS B3GAT1 B3GAT2 B4GALT6 CA4 CACNA1A CALM3 CALR CANX CASC3 CBR1 CCNC CCT2 CCT4 CDK19 CDK8 CERK CERS6 CERT1 CHCHD4 CHRM3 CHST12 CLNS1A CLOCK CNOT2 CNOT4 CNOT6 CNOT7 CREBBP CRLS1 CS CSAD CSNK1G2 CTNNB1 DCP2 DDOST DDX6 DEGS1 DGAT1 DNMT1 DNMT3A DUT EDEM3 EEF1B2 EEF1D EIF2B2 EIF2B4 EIF2S3 EIF3B EIF3E EIF3H EIF4A1 EIF4A3 EIF4E EIF4G1 EIF5B ELAVL1 ELOVL2 ENO1 ENO2 EP300 EPRS1 ETNK1 EXOSC1 EXOSC2 EXOSC5 EXOSC6 EXOSC8 FAR1 FASN FAU FBXL5 FBXW2 FDPS FTH1 GALK2 GALNT11 GANAB GAPDH GBA2 GBE1 GCLC GFPT1 GGCX GLS GMPS GNA11 GNAI1 GNB1 GNB5 GNG5 GNPAT GPAA1 GPAM GPC2 GPC6 GPI GSR GSTA4 HADHA HADHB HAGH HEXA HIF1A HK1 HK2 HMGCS1 HNRNPD HSD17B12 HSPA1B HSPA8 HSPB1 IDH2 IDS IMPDH2 IQGAP1 ISYNA1 KHSRP LAP3 LDHA LGMN LMAN1 LONP2 LPGAT1 LPIN2 LSM1 LSM6 LTA4H MAN1A2 MAT2A MAT2B MBOAT2 MDH2 ME2 MED1 MED10 MED13L MED17 MED19 MED23 MED6 METTL2B MGAT1 MGAT5 MGST3 MIF MLEC MLX MTMR3 MTMR4 MTMR6 NAGK NAMPT NANS NCOA1 NCOA6 NCOR1 NCOR2 NEU1 NME3 NME7 NNT NT5C NUP153 NUP214 NUP42 NUP50 NUP54 NUP62 NUP93 OAZ2 ODC1 P4HA1 P4HA2 P4HB PAFAH1B1 PAFAH1B2 PANK3 PAPSS1 PAX6 PCCA PDE1C PDE4B PDE4D PDE7A PDHB PDHX PDK1 PFDN2 PFDN6 PFKFB3 PFKP PGAM1 PGAP1 PGK1 PGLS PGM1 PGM2L1 PGM3 PGP PHKB PIK3C2A PIK3C3 PIK3CA PIK3R1 PIK3R3 PIKFYVE PIP4K2A PIP4K2B PITPNB PKM PLD3 PMPCA PNPT1 POLR2A POLR2B POLR2K POLR3A POLR3F POM121 PPAT PPP1CA PPP2CB PPP2R1A PRKAA1 PRKAR2A PRKCSH PSAP PSMA2 PSMA4 PSMB1 PSMC4 PSMC6 PSMD11 PSMD2 PSMD3 PSME2 PSME4 PTEN PYCR1 RANBP2 RAP1B RDH11 RNPS1 RORA RPL10A RPL12 RPL17 RPL18 RPL22 RPL23 RPL23A RPL24 RPL26L1 RPL27 RPL29 RPL3 RPL30 RPL31 RPL32 RPL35A RPL36 RPL37 RPL38 RPL39 RPL41 RPL5 RPL6 RPL7 RPL7A RPL9 RPS10 RPS13 RPS15A RPS18 RPS20 RPS23 RPS24 RPS26 RPS27 RPS5 RPS8 SAT1 SAT2 SDHA SEC11A SEC11C SEC23A SEC24B SEC31A SEC61A1 SEC61A2 SEC61B SEC61G SEMA6D SEPHS2 SGMS1 SHMT2 SIN3A SIN3B SLC16A3 SLC25A4 SLC6A8 SMG1 SMG7 SNRPE SNRPF SPCS2 SRD5A1 SREBF1 SRP19 SRP72 SSR1 ST3GAL1 STK11 STT3A STXBP1 SUCLA2 SUMF2 TBCC TBCD TBCE TBL1XR1 TCP1 TEAD1 TIMM44 TIMM50 TNPO1 TOMM20 TOMM40 TPI1 TPR TRMT11 TUBA1A TUBA1B TXNDC12 TXNRD1 TYMS UCK1 UGCG UGDH UGP2 UPF2 UPF3A UPF3B USP11 VAPB VBP1 VDAC1 VKORC1 XPO1 XRN1 XRN2 YWHAZ ZFP36L1

Column: 12967_2023_4211_MOESM7_ESM.xlsx-RMB_metab_UMAP_DEG-Cluster_15
Genes (158): ACTB ADH5 AGPAT2 BCAT1 BSG CA4 CACNA1A CALM1 CALM2 CCNC CCT2 CCT7 CHRM3 CKB CNOT4 COMT DAD1 DGKB DGKG DNMT3A DUT EEF1A1 EEF1B2 EEF1D EIF1AX EIF3E EIF3H EIF4A1 EIF4A2 EIF4B EIF5 EIF5B ENO1 FTH1 GAPDH GNAS GNB1 GNG2 GNG5 GPC2 HNRNPD HSPD1 LDHA LDHB LMAN1 LSM2 LSM4 LSM5 NCBP2 NCOR1 NME1 OAZ1 PAX6 PDE1C PFDN4 PGK1 PHPT1 PKM POLR2B POLR2G POLR2I PSAP PSMA2 PSMA4 PSMA5 PSMB5 PSMC5 PTEN PYCR1 RBM8A RNPS1 RPL10 RPL10A RPL12 RPL13A RPL14 RPL15 RPL17 RPL18 RPL19 RPL21 RPL23 RPL24 RPL27 RPL27A RPL29 RPL30 RPL31 RPL32 RPL34 RPL35 RPL35A RPL36 RPL36A RPL37 RPL37A RPL38 RPL39 RPL4 RPL41 RPL5 RPL6 RPL7 RPL8 RPL9 RPLP2 RPS10 RPS12 RPS13 RPS14 RPS15A RPS16 RPS17 RPS18 RPS2 RPS20 RPS21 RPS23 RPS24 RPS25 RPS26 RPS27 RPS27A RPS29 RPS3A RPS4X RPS4Y1 RPS5 RPS7 RPS8 SEC11A SEC61G SLC25A4 SLC25A5 SMS SNRPD2 SNRPF SPCS2 SRP14 SRP9 TBCA TBCB TBCC TEAD1 TOMM20 TOMM7 TPI1 TPR TUBA1B TUBB2B TUBB4A TUBB4B TXN UPF3A VAMP2 XPO1 YWHAB ZFP36L1

Column: 12967_2023_4211_MOESM7_ESM.xlsx-RMB_metab_UMAP_DEG-Cluster_16
Genes (257): ABAT ACAT1 ACLY ACOX2 ACSS1 ACTB ADCY1 ADCY9 ADI1 AHCYL1 AHCYL2 AK1 ALDH2 ALDH3A1 ALDH3A2 ALDH4A1 ALDH6A1 ALG3 ANP32A ASAH1 B3GAT1 B3GNT7 B4GALT1 BDH1 BSG C1GALT1C1 CA12 CA14 CA2 CACNA1A CALM1 CALR CANX CBR1 CCN2 CDS1 CEL CHRM3 CHST11 CKB CNOT4 COMT COX17 CP CSAD CTSA DAD1 DCTD DECR1 DEGS1 DGAT2 DHCR24 DHRS3 DNMT1 DNMT3A DPM3 ECI1 EEF1A1 EEF1B2 EEF1D EIF3B EIF3K EIF5 EIF5B ELOVL4 ELOVL7 ENO1 ENPP2 EPHX1 EPHX2 FADS2 FAU FBP2 FBXW7 FHIT FTH1 G6PC3 GALNT11 GALNT5 GAPDH GBA1 GGT5 GNG4 GNS GOT1 GOT2 GPAA1 GPC2 GPC6 GPCPD1 GPD1L GPHN GPX3 GPX4 GSTK1 GSTM3 GSTM4 GSTM5 GSTP1 GUK1 HADHB HDAC3 HEXA HEXB HIBADH HPD HSD17B12 HSPB1 HSPG2 HYAL1 IDH2 INPP5K ISYNA1 ITPKB LDHB LDHD LGMN LSM2 LYPLA2 MARCKS MAT2A MBOAT2 MCFD2 MED6 NAGLU NEU1 NOP56 NQO1 NT5C3A NUDT9 NUP107 NUP50 NUP54 OGDH OGDHL P4HA2 PAX6 PCBD1 PDE1C PDE4D PDHB PDIA3 PDK4 PFDN2 PFKFB2 PGAM1 PGAP1 PGM1 PIGP PIGT PIP5K1B PKM PLA2G5 PLAAT3 PLBD1 PLTP PMVK POLR2B POLR2L PPP1CC PRELP PRKAG2 PRKAR2B PROS1 PSAP RETSAT RNPS1 RPL10 RPL10A RPL11 RPL12 RPL14 RPL15 RPL18 RPL18A RPL19 RPL23 RPL23A RPL24 RPL27 RPL27A RPL28 RPL29 RPL30 RPL32 RPL34 RPL35A RPL37 RPL37A RPL38 RPL39 RPL5 RPL7A RPL9 RPLP1 RPLP2 RPN1 RPN2 RPS11 RPS13 RPS15 RPS15A RPS18 RPS19 RPS21 RPS25 RPS27 RPS27A RPS28 RPS29 RPS3 RPS3A RPS4X RPS5 RPS7 RPS8 SCARB1 SDC4 SEC61A1 SGMS2 SLC19A1 SLC23A2 SLC25A11 SLC25A6 SLC27A2 SLC2A1 SLC44A1 SLC46A1 SLC5A5 SLC5A6 SMG1 SNAP25 SNRPD1 SSR4 ST6GALNAC3 ST8SIA3 STXBP1 TECR TM7SF2 TOMM7 TPR TRAM1 TUBA1A TUBA1C TUBA4A TUBB2A TUBB2B TUBB4B TUSC3 TYRP1 UBA52 UPF3A UPF3B XPO1 XRN1 YAP1 YWHAZ

Column: 12967_2023_4211_MOESM7_ESM.xlsx-RMB_metab_UMAP_IPA-Unnamed_11
Genes (12): EEF1A1 EEF2 EIF3H GAPDH LDHB MIF POLR2I RPL7A RPL9 RPS6 SLC25A6 SNRPD2

Column: 12967_2023_4211_MOESM7_ESM.xlsx-RMB_metab_UMAP_unique_DEG-Cluster_0
Genes (34): ADO ALAS1 ALDH18A1 ALG2 APIP BCKDHB CERS4 CNOT7 DOHH DPM1 EIF3F GCLM GFER GFPT2 GPC6 GSPT2 HACL1 IDH3B IMPA1 MCTS1 MTMR2 NCBP2 NMNAT3 OAZ2 PDP1 PSMD4 PSMD9 PSPH PYGB SAT2 SEC13 SLC25A17 TIMM17A UROD

Column: 12967_2023_4211_MOESM7_ESM.xlsx-RMB_metab_UMAP_unique_DEG-Cluster_2
Genes (5): EXOSC4 GNG3 LCMT1 SUCLG1 TUBB3

Column: 12967_2023_4211_MOESM7_ESM.xlsx-RMB_metab_UMAP_unique_DEG-Cluster_5
Genes (24): ACSM5 AKR1B1 AMPD3 APOC2 ARSA CH25H CSGALNACT1 GLA GNPDA1 HPGDS LTC4S LYVE1 MTHFD1L PI4K2A PLA2G15 PLA2G7 PLD4 PNPO POMC PTGS1 QPRT SGPP1 SLC2A5 SRD5A3

Column: 12967_2023_4211_MOESM7_ESM.xlsx-RMB_metab_UMAP_unique_DEG-Cluster_7
Genes (5): PIGW POLR3K PRPS2 SLC25A1 SLC25A10

Column: 12967_2023_4211_MOESM7_ESM.xlsx-RMB_metab_UMAP_unique_DEG-Cluster_8
Genes (60): AADAT AASS ADCY3 AGK AGRN ALG10B ALG6 ALG9 ARSG BMP1 CACNB3 CHKB CPT1C D2HGDH DGKI DMGDH EIF3C EXT1 FKBP9 FPGS GALE GRHL1 GUCY1A2 INPP5E KCNC2 KIF13A L2HGDH LPCAT4 LSS MAPK11 ME3 MED22 MLYCD MTMR1 MVK NMNAT2 NPR2 PDE5A PFAS PHKA2 PIGL PIGO PIGQ PIK3CB PIK3R4 PLCB4 PLCE1 PMM2 PPP2R1B SEC61A2 SLC25A16 SLC37A4 SMG5 SMG9 SMN1 SMPD3 SREBF1 SULT1A3 TIAM2 TIMM23B

Column: 12967_2023_4211_MOESM7_ESM.xlsx-RMB_metab_UMAP_unique_DEG-Cluster_9
Genes (37): AANAT AGT B4GALT7 BMAL1 CACNB2 CKMT1A CKMT1B DDC GALNT13 GNG13 GNGT1 GNGT2 GRPEL1 GUCY2D HS3ST3B1 INPP1 KIFC3 LRP2 MANEA MAOA NR1D1 NR2E3 NUDT12 PCK2 PDE6A PDE6B PDE6G PEX11A PIP4K2C PLA2G4C PLCD3 PLCD4 PNMT PNPLA3 RDH12 RDH8 SDHB

Column: 12967_2023_4211_MOESM7_ESM.xlsx-RMB_metab_UMAP_unique_DEG-Cluster_10
Genes (9): B4GALT4 BDH2 CHST14 CRAT DNMT3B GPC3 NFYA PDE1A TIMM8A

Column: 12967_2023_4211_MOESM7_ESM.xlsx-RMB_metab_UMAP_unique_DEG-Cluster_12
Genes (18): ADCY5 AK5 ALDOC B3GAT2 BCAN CHST2 CNDP1 CSPG4 DHCR7 GAL3ST1 GNG12 GPD1 HAGHL ME1 NCAN NEU4 PTGDS UGT8

Column: 12967_2023_4211_MOESM7_ESM.xlsx-RMB_metab_UMAP_unique_DEG-Cluster_13
Genes (22): ACADS ACP3 ANPEP B3GNT8 BST1 CD36 CDA CES1 EDEM1 FAR2 FMO5 FURIN G0S2 GALNT6 GCNT1 HAL HK3 MGST1 MTM1 PDE4A PFKFB4 TPK1

Column: 12967_2023_4211_MOESM7_ESM.xlsx-RMB_metab_UMAP_unique_DEG-Cluster_16
Genes (39): ACOX2 AHCYL2 ALDH3A1 ALDH4A1 B3GNT7 BDH1 C1GALT1C1 CA12 CA14 CCN2 CDS1 CEL CP DCTD DGAT2 ELOVL7 FBP2 GALNT5 GGT5 GSTM4 GSTM5 HPD HSPG2 HYAL1 INPP5K LDHD NQO1 OGDHL PIP5K1B PLA2G5 PRELP PROS1 RETSAT SLC27A2 SLC46A1 SLC5A5 ST6GALNAC3 TYRP1 YAP1

Column: 12967_2023_4211_MOESM7_ESM.xlsx-RMB_metab_UMAP_unique_IPA-Unnamed_4
Genes (14): ALAS1 ALDH18A1 APIP BCKDHB DOHH DPM1 GCLM GFPT2 IDH3B IMPA1 NMNAT3 PYGB SAT2 UROD

Column: 12967_2023_4211_MOESM7_ESM.xlsx-RMB_metab_UMAP_unique_IPA-Unnamed_32
Genes (12): AKR1B1 CSGALNACT1 GNPDA1 HPGDS LTC4S LYVE1 MTHFD1L PI4K2A PLD4 QPRT SGPP1 SRD5A3

Column: 12967_2023_4211_MOESM7_ESM.xlsx-RMB_metab_UMAP_unique_IPA-Unnamed_67
Genes (5): BDH2 CHST14 DNMT3B NFYA PDE1A

Column: 12967_2023_4211_MOESM7_ESM.xlsx-RMB_metab_UMAP_unique_IPA-Unnamed_81
Genes (11): ACP3 ANPEP CD36 CDA CES1 FURIN HAL HK3 MGST1 PDE4A TPK1

Column: 12967_2023_4211_MOESM7_ESM.xlsx-RMB_metab_UMAP_unique_IPA-Unnamed_95
Genes (16): AHCYL2 ALDH4A1 BDH1 CCN2 CDS1 FBP2 GGT5 HPD HYAL1 INPP5K LDHD OGDHL PIP5K1B PROS1 SLC27A2 TYRP1

Column: 12967_2023_4211_MOESM5_ESM.xlsx-ICGC_DEG_x_vs_all-I_G3_4_2
Caption: which are involved in glycolysis and the metabolism of IP (Fig. 2C; Additional file **5**)  Additional file 5: Table S4. A detailed collection of DEGs and analysed pathways from bulk RNA analysis. For both cohorts, a complete set of DEGs when comparing all metabolic clusters and when comparing only G3/G4 clusterare provided. The according IPA canonical pathways and results from Metascape analyses are listed behind the according set of DEGs. Moreover, gene signatures resulting from this analysis and utilised for constructing the Sankey plot and scRNA-seq have been added
Genes (1405): AAK1 AAMDC AAMP AASS ABAT ABCB10 ABCD3 ABCE1 ABCG1 ABHD4 ABHD5 ABI2 ABTB1 ACADSB ACADVL ACAT2 ADAM23 ADSS2 AFF3 AFTPH AGFG1 AHNAK AIFM2 AIM2 AKAP12 AKAP13 AKAP7 AKT1 AKTIP ALDH2 ALDH6A1 ALDH9A1 ALG3 ALKBH5 ALMS1 AMD1 AMELY AMER3 AMOT AMOTL1 ANAPC11 ANKFY1 ANKRD10 ANO10 ANTXR1 ANTXR2 ANXA5 AP4S1 APH1B APP APPL2 AQR ARF1 ARF4 ARHGAP1 ARHGAP31 ARHGAP35 ARHGAP5 ARHGEF10L ARHGEF37 ARHGEF40 ARHGEF7 ARHGEF9 ARL2 ARMC6 ARMCX5 ARMCX5-GPRASP2 ARNT2 ARPIN ARSD ART3 ASB1 ASB7 ASXL2 ATCAY ATF2 ATF4 ATG14 ATL3 ATMIN ATOSB ATP1A2 ATP5MC1 ATP5MF ATP5PB ATP5PD ATP6AP1 ATP6AP2 ATP6V1G3 ATP7A ATRN ATXN1L ATXN3 AZIN2 B4GALT3 B4GALT4 B4GALT5 BAHCC1 BAZ2B BBS9 BCAP29 BCAR1 BCL10 BCL2L11 BCLAF3 BCORL1 BIRC2 BIRC5 BIVM-ERCC5 BLTP1 BMI1 BMP2K BMPR1A BNIP1 BNIP2 BOLA2B BOLA3 BOP1 BPNT1 BRD10 BRIX1 BRWD1 BTBD7 BTF3L4 BTG1 BYSL BZW2 C1orf115 C22orf15 C5 C6orf47 CAB39 CACHD1 CACNA1A CACYBP CALM3 CAMKV CARF CBFA2T2 CBX7 CCDC146 CCDC149 CCDC186 CCDC191 CCDC30 CCDC59 CCDC7 CCDC85B CCDC86 CCDC93 CCKAR CCM2 CCNA2 CCNB1 CCNG2 CCT2 CCT3 CCT4 CCT5 CCT6A CD99L2 CDC42BPA CDC42BPB CDK13 CDKN3 CDO1 CDYL CELSR3 CEMIP CEP68 CEP85L CERT1 CFAP43 CFAP53 CFAP91 CHCHD4 CHCHD6 CHD6 CHD7 CHD8 CHD9 CHIC1 CHKA CHM CHMP2B CHMP4A CHMP4B CHP1 CHRNB1 CHST10 CHST3 CHSY1 CHTF8 CISD2 CKS2 CLEC18B CLEC2D CLHC1 CLIP2 CLOCK CLSTN1 CLTA CMSS1 CNGA2 CNIH4 CNNM3 CNPY4 CNRIP1 CNTROB COA6 COA7 COL6A1 COPZ1 COX10 COX14 COX5A COX5B COX6A1 COX7A2 COX7C COXFA4L2 CPLANE1 CPNE2 CPNE7 CRAT CREB1 CREBRF CRK CRNKL1 CTNNB1 CTNNBIP1 CTNS CTR9 CTSL CTSO CTU1 CUL3 CUL4B CXorf38 CYB5D1 CYB5D2 CYBRD1 CYC1 CYP27A1 CYP7B1 DAB2 DACT1 DAP3 DCAF4 DCC DCLRE1B DCLRE1C DCTPP1 DDAH1 DDR1 DDX39A DDX47 DEF6 DENND10 DENND4C DERL2 DGAT2 DGCR2 DGKG DHFR DHRS1 DHX32 DICER1 DIDO1 DIMT1 DKK3 DLEU7 DLG4 DNAAF9 DNAH6 DNAJB14 DNAJC27 DNALI1 DNPH1 DPH5 DRC9 DRD5 DRG1 DRG2 DSEL DSTYK DUS3L DUT DVL2 DYNC1H1 DYNC2H1 DYRK2 EBP ECSIT EEF1AKMT2 EEF2KMT EFCAB11 EFCAB14 EID1 EIF1 EIF2B3 EIF4EBP1 EIF4EBP2 ELAC1 ELAC2 ELAPOR2 ELK3 ELMOD3 ENO1 ENPP4 EPB41 EPB41L1 EPB41L4A EPB41L5 EPC1 EPC2 EPHX1 EPHX2 EPRS1 ERBIN ERCC5 ERCC6 ERI3 ERMP1 ESCO1 ETAA1 ETFA EXO1 EXOC6B EXOSC4 EXOSC5 EXOSC7 F8 FABP6 FAM114A1 FAM124A FAM168A FAM168B FAM199X FAM20B FAM228B FAM47E FARSB FASN FBH1 FBLN7 FBXO11 FBXO15 FBXO42 FBXO7 FBXW4 FDPS FGD6 FGF14 FH FHIP2A FLAD1 FLCN FLII FMNL3 FMR1 FNDC4 FNIP1 FOXD4L4 FOXG1 FOXJ2 FOXN3 FOXO1 FOXO3B FOXQ1 FPGT FRMD6 FRRS1L FUCA1 FUCA2 FUT8 FXR2 FXYD6 FZD2 GABPA GABRA5 GADD45GIP1 GALNT11 GALNT4 GAPDH GARRE1 GCC1 GDAP1L1 GDAP2 GDI1 GID8 GK5 GKAP1 GLB1L2 GLG1 GLOD4 GLRB GLRX2 GM2A GNA11 GNA12 GNAI2 GNAT3 GNL3 GNPAT GNS GOLGA5 GOLGB1 GOLM2 GOLT1B GPN3 GPR15LG GPR162 GPRASP1 GPRASP2 GPRASP3 GPS2 GSTM4 GTF2A1 GTF3A GTF3C1 GUCY1A2 GYS2 H1-2 H1-5 H2AC11 H2AC13 H2AC15 H2AC17 H2AC19 H2AC20 H2AC6 H2AC7 H2AZ1 H2BC11 H2BC13 H2BC18 H2BC21 H2BC5 H3-3A H3C10 H3C13 H3C14 H3C15 H3C2 H3C4 H4C11 H4C14 H4C3 H4C5 H6PD HABP4 HAX1 HBQ1 HDAC6 HECTD1 HID1 HINT1 HIPK1 HIPK3 HK1 HLCS HLX HMBS HMGA1 HMGCL HMMR HNRNPC HNRNPH2 HOMEZ HOXC4 HOXC5 HOXC6 HOXC8 HPDL HPS5 HS6ST1 HSFX1 HSPA1L HSPA8 HTATSF1 HTR1A HVCN1 ICA1L ICAM5 IDS IFT70A IGF2BP1 IGIP IGSF8 IKZF2 IL13RA1 IL15 IL17RA IL6ST ILF2 INCA1 INPP5A INPP5K INPPL1 INSIG2 INTS13 INTS7 IPO4 IPO7 IQSEC2 IRAK4 IRS2 IRX3 ISL2 ISY1-RAB43 ITGA6 ITGAV ITPK1 ITPRID2 JAG2 JAGN1 JAK1 JAM2 JTB KANK2 KANSL1L KATNAL1 KATNAL2 KBTBD11 KCND3 KCNH4 KCNQ2 KCTD11 KCTD14 KCTD18 KCTD7 KDM3B KDM5B KDM6A KDM7A KDSR KGD4 KHNYN KIAA0753 KIF13A KIF13B KIF1A KIF1C KIFBP KLF16 KLF3 KLF8 KLHL27 KLHL28 KLHL36 KMT2E KMT5B KNSTRN KPNA2 KRABD2 KRCC1 LAMB2 LAMP1 LAMP2 LARP6 LCA5 LDAF1 LDHB LENG9 LEPROT LHFPL2 LHFPL6 LHPP LIFR LLGL1 LMAN2L LMO3 LNPEP LPIN2 LPXN LRBA LRCH3 LRIG1 LRP10 LRRC49 LRRC59 LRTOMT LSM2 LSM4 LSM7 LTAP1 LY6D LYAR LYNX1 LYPLA1 LYSMD3 MAB21L2 MACIR MACROD1 MAD2L1 MAGED4B MAGOHB MALT1 MAML3 MAN1C1 MAP2K4 MAP3K5 MAP6 MAPK10 MAPK12 MAPK15 MAPKAPK2 MARCHF8 MAVS MBD5 MBNL2 MCF2L MCFD2 MCRIP2 MCTS1 MED9 MEGF8 MEIS3 METTL16 METTL24 MEX3C MFSD1 MGA MGLL MGST2 MIB1 MICU2 MIER1 MIF MIGA1 MINDY4B MINPP1 MIS12 MKRN1 MLH3 MLX MMP12 MMP14 MNX1 MOB3A MOB3C MOCS1 MON1B MORC3 MOSMO MPRIP MR1 MRPL1 MRPL10 MRPL12 MRPL13 MRPL14 MRPL15 MRPL24 MRPL27 MRPL36 MRPL41 MRPL42 MRPL45 MRPL48 MRPL51 MRPL52 MRPL54 MRPL55 MRPL58 MRPL9 MRPS23 MRPS24 MRPS27 MRPS34 MRPS35 MRPS7 MRTO4 MSMO1 MTCL2 MTF1 MTFP1 MTM1 MTMR10 MTMR6 MTURN MTX1 MUL1 MYC MYH10 MYO1D MYO6 MYO9A MZT1 NADSYN1 NAGA NAGK NALCN NANS NAPA NAPEPLD NATD1 NBDY NBEAL1 NBPF1 NBPF10 NBPF11 NBPF12 NBPF8 NCBP3 NCK2 NCKAP1 NCOA1 NCOR1 NDEL1 NDRG2 NDRG4 NDUFA2 NDUFA9 NDUFAB1 NDUFAF2 NDUFB10 NDUFB6 NDUFB9 NDUFS5 NEFM NEK11 NEK2 NEK9 NEMF NEO1 NEURL4 NFE2L2 NFYC NHLRC3 NHP2 NIBAN1 NIN NKX6-1 NLE1 NLGN2 NLRP1 NME1 NME1-NME2 NME2 NME5 NMT2 NNAT NOA1 NOC4L NOP16 NOP56 NOS2 NOTCH2NLA NPAT NPB NPC1 NPHP3 NPM1 NPPC NPTX1 NPW NR2C2AP NR3C1 NRBP1 NSL1 NT5C2 NT5DC2 NTAQ1 NTHL1 NTNG2 NUMA1 NUP37 NUTF2 NXPH4 NXT1 OAT OGA OGDH OPTN OR1N1 ORAI3 OSBPL2 OSBPL6 OTP OTUD1 OTUD5 P3H4 PA2G4 PACSIN2 PAFAH1B1 PAK1IP1 PALMD PALS1 PAM16 PAN3 PAQR8 PARD3 PARP10 PARP14 PARPBP PARVA PAX6 PBXIP1 PCBP3 PCDHB10 PCDHGC3 PCF11 PCMTD2 PCSK6 PCTP PCYOX1 PDCD2 PDE4DIP PDGFC PDK1 PDLIM5 PDS5B PDSS1 PDZD8 PEA15 PEPD PET100 PFDN2 PFDN6 PGAM5 PGBD2 PGPEP1 PHACTR1 PHB1 PHF21A PHF5A PHOX2B PHPT1 PHYH PI4K2A PIAS2 PIAS3 PIK3C2A PIK3C3 PIK3CA PIK3R4 PIKFYVE PINK1 PITPNA PJA1 PKD2 PKIG PKN2 PLAAT3 PLCD1 PLD2 PLEKHA3 PLEKHA8 PLEKHH1 PLEKHM2 PLXNC1 PMF1 POFUT2 POLR1C POLR1G POLR1H POLR2F POLR3G POPDC2 PPA1 PPARD PPDPFL PPIA PPIL1 PPM1B PPP1CC PPP1R12A PPP1R26 PPP1R3D PPP1R9A PPP2R5C PPP3CC PPP4R1 PQBP1 PRDX4 PRELID1 PRIM1 PRMT2 PROK2 PRPF8 PRR11 PRR5 PRR7 PSD2 PSMA2 PSMA5 PSMA6 PSMA7 PSMB4 PSMB5 PSMD8 PTDSS1 PTGDS PTGES3 PTPN21 PTPN4 PTPN9 PTPRA PTPRG PTPRK PTRH2 PTTG1IP PURA PURB PUSL1 R3HCC1L RAB22A RAB34 RAB39B RAB3GAP1 RAB3IL1 RAB43 RAB4A RAB5A RAB8B RABEP1 RABEPK RABGEF1 RAC3 RALGAPA1 RALGAPB RAN RANBP1 RANBP2 RAP1GAP2 RASA1 RASGEF1C RASSF2 RASSF4 RBAK RBM34 RBMS1 RBX1 RCAN3 RCBTB1 RCC1 REEP2 RELCH RELN RESF1 REV1 RFX2 RGPD6 RGPD8 RGS16 RHOU RIC1 RIC3 RIMBP2 RIMOC1 RIN2 RIPK1 RIT1 RMDN2 RNF115 RNF135 RNF152 RNF185 RNF207 RNF217 RNF34 ROCK1 RPF2 RPL19 RPL23A RPL27 RPL38 RPP21 RPP40 RPS10-NUDT3 RPS12 RPS21 RPS29 RPS6KA2 RPS6KA5 RRAGB RRAGC RRP15 RRP9 RSL24D1 RUMY3 RUMY4 RUSC2 RUVBL1 SALL2 SAMD8 SAP30L SAV1 SCFD2 SCN10A SCN8A SCO2 SCRN1 SDC3 SEC22B SEC61G SECISBP2L SEL1L SELENON SEPTIN4 SERINC3 SERP2 SERPINB6 SERPINB8 SERPINE2 SESN3 SESTD1 SETX SFMBT1 SFT2D2 SH2B3 SH3GLB1 SHISA4 SHMT1 SHMT2 SHOC2 SIGMAR1 SIN3A SIRT1 SLC16A4 SLC1A3 SLC22A17 SLC25A19 SLC25A28 SLC25A39 SLC25A53 SLC27A3 SLC30A4 SLC35D1 SLC35F5 SLC37A1 SLC43A3 SLC44A1 SLC44A2 SLC49A4 SLC4A7 SLC4A8 SLC66A1 SLC66A3 SLC6A1 SLC71A2 SLC8A2 SLC8B1 SLCO2B1 SLF2 SLITRK1 SLK SLX4IP SMAD7 SMCR8 SMG6 SMIM10L2A SMIM10L2B SMO SMOX SMPD1 SMYD4 SNRK SNRPB SNRPB2 SNRPC SNRPD1 SNRPE SNRPF SNRPG SNTA1 SNX12 SNX13 SNX14 SNX15 SNX18 SNX21 SNX24 SNX33 SON SORBS1 SORBS2 SORT1 SOS2 SOX12 SOX15 SP3 SPAG1 SPECC1 SPECC1L SPG11 SPICE1 SPOPL SPRED1 SPTBN1 SPTLC2 SPTY2D1 SPX SRM SRP54 SRR SRSF2 SRSF3 SRSF7 SS18 ST8SIA3 STAG1 STAM2 STARD13 STAT2 STIP1 STK32A STK38L STON2 STRN STX17 STXBP3 STXBP5L SUB1 SULT1C4 SUMF1 SUOX SUPT4H1 SYNE1 SYNE2 SYT14 SYTL2 TAC1 TACC1 TAF9B TAFA5 TAL2 TAOK3 TAPBP TATDN1 TAX1BP1 TBC1D20 TBC1D23 TBC1D2B TBCA TBCE TBK1 TCEA2 TCEAL1 TCEAL3 TCEAL4 TCEAL5 TCF20 TCF4 TEAD4 TECPR2 TEF TEP1 TET1 TET2 TEX261 TFAP2C TFB2M TFE3 TFRC TGFBR2 TGOLN2 THOC6 THOC7 THSD7A TIMM13 TIMM17A TIMM22 TIMM9 TINF2 TJP1 TKT TLE1 TM9SF3 TMEM108 TMEM126A TMEM127 TMEM170A TMEM183A TMEM185A TMEM207 TMEM50B TMEM87B TMEM97 TMF1 TMT1A TMTC3 TMTC4 TNFRSF1A TNFSF12 TNRC6B TNS2 TOGARAM1 TOM1 TOM1L2 TOMM20 TOMM22 TOMM5 TOMM70 TOPORS TP53I3 TP53INP1 TPRG1L TRAFD1 TRAP1 TRAPPC10 TREX1 TRIAP1 TRIM23 TRIM4 TRIM45 TRIP11 TRIP12 TRMT10C TRMT2B TRPM7 TRPS1 TRPV1 TSGA10 TSPAN14 TSPAN5 TSPYL1 TTC19 TTC21B TTC29 TUBA1B TUG1 TVP23B TWSG1 TYW5 UBASH3B UBE2E3 UBE2N UBE2NL UBE2Q2 UBE2S UBE2T UCHL3 UCK2 UCP1 UEVLD UNC50 UQCC2 UQCC6 UQCR11 UQCRC1 UQCRH UQCRQ URB2 UROD USF3 USP46 USP47 USP51 USP8 USP9X UTP11 UTP18 UTP4 UTRN VAMP7 VARS1 VAV2 VAX2 VGLL4 VKORC1 VMA22 VPS11 VPS13C VPS18 VPS4B VPS53 VPS54 VSX2 WAPL WASF1 WASHC2A WASHC2C WASHC4 WBP1L WDFY1 WDFY3 WDR11 WDR37 WDR44 WDR46 WDR77 WDR81 WHRN WIPF1 WT1 WWC3 WWTR1 XCL2 XTBD1 XYLT1 YBX1 YES1 YPEL1 YPEL5 YRDC ZBTB14 ZBTB20 ZBTB4 ZC3H14 ZC3H6 ZCCHC2 ZCWPW1 ZCWPW2 ZDBF2 ZDHHC1 ZDHHC15 ZDHHC7 ZFP28 ZFP3 ZFP91 ZFX ZFYVE1 ZFYVE26 ZFYVE9 ZHX2 ZIC1 ZMAT1 ZMYM1 ZMYM6 ZMYND11 ZMYND8 ZNF114 ZNF117 ZNF12 ZNF136 ZNF148 ZNF160 ZNF175 ZNF18 ZNF180 ZNF181 ZNF189 ZNF19 ZNF2 ZNF224 ZNF225 ZNF239 ZNF268 ZNF274 ZNF275 ZNF280B ZNF280D ZNF286A ZNF287 ZNF296 ZNF304 ZNF350 ZNF37A ZNF425 ZNF426 ZNF436 ZNF449 ZNF45 ZNF470 ZNF483 ZNF484 ZNF485 ZNF487 ZNF490 ZNF512 ZNF518A ZNF525 ZNF543 ZNF554 ZNF557 ZNF559 ZNF564 ZNF568 ZNF593 ZNF594 ZNF599 ZNF608 ZNF619 ZNF621 ZNF624 ZNF626 ZNF644 ZNF654 ZNF662 ZNF695 ZNF699 ZNF708 ZNF75D ZNF780A ZNF780B ZNF782 ZNF790 ZNF791 ZNF792 ZNF805 ZNF81 ZNF836 ZNF846 ZNF862 ZNHIT3 ZRANB1 ZSCAN29 ZSCAN30 ZSWIM8 ZXDA ZXDB ZZEF1

Column: 12967_2023_4211_MOESM5_ESM.xlsx-Gene_signatures_sankey-Unnamed_1
Genes (195): ACAT2 ART3 ATP5MC1 BIRC5 BOLA2B BOP1 BYSL BZW2 CAMKV CCDC85B CCNA2 CCNB1 CCT3 CCT5 CDKN3 CKS2 CMSS1 CNIH4 COA6 COX5A COX7A2 COX7C COXFA4L2 CPNE7 CYC1 DCAF4 DCTPP1 DDX39A DGAT2 DHFR DLEU7 DNPH1 DUS3L DYRK2 EIF2B3 EIF4EBP1 ENO1 ETFA EXO1 EXOSC5 FABP6 FASN FOXG1 FOXQ1 GABRA5 GADD45GIP1 GAPDH GK5 GLB1L2 GNL3 GOLT1B GTF3A GUCY1A2 H1-2 H1-5 H2AC11 H2AC13 H2AC15 H2AC17 H2AC19 H2AC20 H2AC6 H2AC7 H2AZ1 H2BC11 H2BC13 H2BC18 H2BC21 H2BC5 H3C10 H3C13 H3C14 H3C15 H3C2 H3C4 H4C11 H4C14 H4C3 HBQ1 HLX HMGA1 HMMR HOXC4 HOXC6 HOXC8 HPDL HTR1A IGF2BP1 INTS13 IPO4 ISL2 JAG2 KPNA2 LDHB LMO3 LRBA LTAP1 MAB21L2 MACIR MACROD1 MAD2L1 MAPK12 MAPK15 MCRIP2 MIF MRPL12 MRPL14 MRPL41 MRPL45 MRPL58 MRPS23 MSMO1 MTFP1 MYC NDUFAF2 NDUFB9 NEFM NEK2 NHP2 NKX6-1 NME1 NME1-NME2 NME2 NOP16 NPM1 NPTX1 NPW NT5DC2 NXPH4 OSBPL6 PALMD PAM16 PARPBP PDK1 PFDN2 PHB1 POLR1H PPA1 PPIL1 PRDX4 PRR11 PRR7 PSMB5 PTDSS1 PTRH2 RABEPK RAC3 RAN RGS16 RIMBP2 RNF207 RPF2 RPL19 RPL23A RPL27 RPL38 RPP40 RPS12 RPS21 RPS29 RSL24D1 SCO2 SHMT2 SLC43A3 SLITRK1 SNRPB SNRPC SNRPD1 SNRPE SORBS2 SPX SRM TAC1 TAL2 TATDN1 TBC1D23 TBCA TEAD4 TFRC THOC6 TKT TMEM97 TOMM20 TTC29 UBE2S UBE2T UQCC2 UQCRH UQCRQ VARS1 VKORC1 VSX2 WASF1 YBX1 ZNF239

Column: 12967_2023_4211_MOESM5_ESM.xlsx-Gene_signatures_sankey-Unnamed_2
Genes (219): A4GALT ABTB3 ADAMTS6 ADCY8 ADCYAP1 ADGRG1 AKAP6 ALDH1A3 ANGPTL2 ANKRD6 APOD APOL4 ARL4C ASPDH ATOH1 ATP2A3 BARHL2 BCHE BMP5 BOC BTBD17 C1QL1 C8orf88 CA14 CALCB CARMIL1 CCDC169 CCER2 CCND1 CDK2AP1 CEND1 CFAP300 CLDN1 CLMP CNR1 COL25A1 CPLX1 CRACR2B CRB1 CRIP1 CRIP2 CRLF1 CRPPA CRYBG3 CXCR4 CYYR1 DAPL1 DCDC1 DCN DMRTA1 DRD2 ELAVL4 ELN EMILIN3 EPHB4 ESRRB EYA1 FKBP10 FLNC FLRT2 FOXS1 FSD1 GAB1 GAS1 GASK1B GCK GLI1 GLI2 GNG3 GPR68 GPR85 GPRC5C GREB1L GRIA4 GRIK3 GRIN2A HHIP HMGCLL1 HOXA10 HOXA5 HOXA6 HOXA7 HOXA9 HS3ST5 HSD11B2 IGF2 IGFBP5 IGFBPL1 INSM2 IRAK3 IRX1 ITIH1 ITIH2 KCNJ12 KIF26A KITLG KRT17 KRT19 L3MBTL4 LGALS1 LMO4 LTC4S MAFF MCUB MDFI MDFIC METRN MFNG MGP MICAL1 MID1IP1 MIMS2 MRAP2 MYCL MYCN MYO16 MYO7A MYO7B NDP NDST3 NFATC1 NGFR NHLH1 NKAIN4 NR2F1 NRIP2 NTN1 NTRK3 OGN PABPC5 PAX6 PCDHB2 PCNT PDE3A PDE5A PDGFA PDLIM3 PDPN PGM1 PIRT PLCH1 PLCXD3 POU3F2 POU3F3 POU6F2 PPP1R17 PPP2R2C PREX1 PRLR PSD3 PTCH1 PTGDS PTPRK RAB33A RACK1 RARB RASD1 RBP1 RFTN2 ROBO1 ROBO2 ROR1 RPL10A RPL13 RPL18A RPL26 RPL35A RPL36A RPL39 RPLP0 RPS10 RPS11 RPS14 RPS18 RPS19 RPS2 RPS23 RPS3 RPS3A RPS4X RPS5 RPS6 RPS8 SATB2 SBSPON SCG5 SCHIP1 SDC2 SELENOP SEMA6A SEPTIN10 SERPINE2 SFRP1 SFRP4 SFRP5 SH3GL2 SHROOM2 SLC4A11 SOX2 SOX9 SPHK1 SPNS2 SPSB4 STMN4 SYT1 SYT7 TAMALIN TCERG1L TGFB2 TGIF2 TMEM123 TMEM131L TPPP3 TSPAN18 TSPO TTC9B UBASH3B UBE2QL1 VSTM4

Column: 12967_2023_4211_MOESM5_ESM.xlsx-Gene_signatures_sankey-Unnamed_3
Genes (221): ABHD14A ACHE ADCY1 AFF2 AIPL1 AKAP9 AKR1E2 AMOTL2 ANKRD12 ANKS1B ANO2 AP1S2 AP5M1 ARL4D ASS1 ATRNL1 B3GAT1 B4GALT6 BARHL1 BLACAT1 BLCAP C14orf39 C1QTNF4 CA4 CACNA2D1 CADM3 CADPS CCND2 CD200 CDH18 CDH23 CDH24 CDK5R1 CEACAM21 CHGB CHL1 CHN2 CHRM3 CIPC CITED1 CITED2 CNTN1 CNTNAP2 COL27A1 CPNE4 CSPG5 CSRP2 CTTNBP2 CXXC4 DCBLD2 DDX31 DOK6 DPP6 DPYSL3 DRAXIN DUSP5 DYNC1I1 EDIL3 ELFN2 ENC1 EOMES EPHA8 EPS8 ERBB4 ESRRG ESYT2 EYS FAM171A2 FBXO2 FEZF1 FGD4 FGF13 FRY FSTL5 FZD1 GABARAPL1 GABRG2 GADD45G GFPT2 GNAT1 GNB3 GRAMD1B GRIA2 GRM1 GRM8 H2AJ H3-3B H3C12 H3C6 H4C13 H4C4 H4C6 H4C9 HOOK1 HPCA IGSF21 INHBB INPP5F IRF2BPL ISLR2 KCNA1 KCNA5 KCNB2 KCNH7 KCNIP2 KCNIP4 KCNJ2 KCNN1 KHDRBS2 KIF21B KL KRT222 LEMD1 LHX2 LHX4 LINGO2 LMX1A LRRC4 LRRC7 MAB21L1 MAK MAL2 MAPRE2 MGAT5 MLLT3 MMD MPP2 MTUS1 MYRIP MYT1 NAPB NBEA NEUROD1 NEUROD2 NEUROG1 NID2 NLK NNAT NRL NRN1 NSF NUDT4 NWD2 NXPH1 OTX2 PAPPA2 PCDHA1 PCDHB15 PDE6H PEX5L PHLDA1 PKIA PKM PLPPR3 PLPPR4 PLPPR5 PPM1E PPP2R2B PRKAR2B PRL PRNP PROKR2 PRPH2 PRSS12 PTBP2 PTPRO PTPRZ1 RALGPS2 RALYL RASSF8 RBM24 RELN RFLNA RGS7 ROGDI RPGRIP1 RPS6KL1 RSPO3 SAMD3 SCN3B SEMA3A SEZ6 SFXN3 SGK1 SH3GL3 SIX6 SLC16A7 SLC38A1 SLC4A10 SLC6A3 SMARCD3 SMIM24 SNCAIP SOX4 STX3 SV2B SYT4 TAFA4 TBR1 TENM1 TES TGFB3 TIGAR TJP1 TLL1 TMEM132B TMEM91 TMTC2 TNIK TRPM3 TSHZ1 UNC119 UNCX USP2 VASH2 VTN ZBTB18 ZDHHC22 ZIC4 ZNF679 ZNF804A

Column: 12967_2023_4211_MOESM5_ESM.xlsx-Gene_signatures_sankey-Unnamed_4
Genes (179): AAK1 ABCC4 ADGRG6 ADGRL2 ADPRHL1 AEBP1 AFF1 AGXT AMH ANTXR1 ARHGAP11A ARHGAP11B ARHGEF10 ASPM ATIC BAHCC1 BGN BUB1 CAD CBFA2T3 CCDC150 CCN1 CCN2 CDC20 CDCA7 CDCA7L CDH15 CDH7 CECR2 CENPA CENPE CENPF CENPI CENPU CHRDL1 CHRFAM7A CKAP2L CLASP1 CLVS2 CMTM7 COL11A1 COL12A1 COL18A1 COL1A1 COL1A2 COL3A1 COL4A1 COL4A2 COL4A5 COL5A2 COL6A2 CRACR2A CRIM1 CYP1B1 DACH2 DCUN1D2 DDX11 DGKI DHCR24 DIAPH2 DOCK10 DYRK3 EBF2 ECE1 EFEMP1 ELOVL6 ENTPD2 EP400 ERICH1 FAM13A FAP FAT1 FBXO17 FLNA FLNB FN1 FOXM1 FRMD4A FSTL4 GALNT7 GAR1 GATAD2A GEN1 GLCCI1 GLS GNG5 GOLGA8K GOLIM4 GPX8 GRIK2 HDAC4 HELZ2 HIBCH HJURP HSPD1 HUWE1 IGF2BP3 INPP4B IRAK1 ITGB3BP KIF1A KIF4A KIFC1 LDLR LPP LRRK1 LSS METTL1 MKI67 MMP11 MMS22L MT-ATP6 MT-CO1 MT-CO2 MT-CO3 MT-CYB MT-ND1 MT-ND2 MT-ND3 MT-ND4 MT-ND4L MT-ND5 MYBL2 MYL9 NBPF14 NBPF9 NDE1 NIFK NOP58 NOTCH2 NOTCH2NLA NUF2 OLFML2B PAICS PALM2AKAP2 PAWR PCBP3 PHF19 PLCH2 PLXNA3 POSTN PROM1 PSMG1 R3HDM1 RBFOX3 RBMS3 RCN1 RGMB RHBDF1 RTP5 S100A11 SACS SHANK2 SIK1 SMC4 SMC6 SPEG SYNGAP1 TACC3 TAGLN THBS2 THSD7B TIMP1 TLE4 TLK1 TMEM243 TNS1 TOM1L1 TOP1MT TPM2 TRAF5 UACA UBE2C UHRF1 VRK2 WDR12 WNT4 YBX3 ZDHHC11

Column: 12967_2023_4211_MOESM5_ESM.xlsx-Gene_signatures_sankey-Unnamed_5
Genes (207): ABHD12B ACKR3 ADAM12 ADAM19 ADAMTSL1 ADGRV1 ADORA1 AHNAK ALCAM ALK ALPL AMHR2 AOPEP APCDD1 APP ASIC2 ATOH8 ATP8A1 AXIN2 BAMBI BMP4 BMP7 BSG CACHD1 CALCRL CCBE1 CCDC3 CCDC68 CD226 CD44 CD82 CDHR1 CDKN1C CEMIP2 CEP112 CES1 CHI3L1 CHRM4 CLDN11 CLU CLYBL CNGA3 CNTN5 CNTN6 COL16A1 COL23A1 COL2A1 COL5A1 COL6A3 COLEC12 COLGALT2 CPLX3 CRABP2 CRB2 CRYZ CYB5R2 DDR2 DEFA5 DKK1 DKK2 DKK4 DMRT2 DSG2 DSP ECEL1 EDN3 EMB EMID1 EMX2 EPHA3 EPHA4 EPHA7 EPHB6 ESM1 FAT3 FBXL7 FGF20 FGF8 FMOD FOXA1 FREM2 FRMD6 FZD10 GABRE GABRG3 GAD1 GADD45A GALNT12 GALNT14 GALNT15 GHRHR GJD2 GLT8D2 GRIK1 GSN GXYLT2 HAND2 HK2 HSPB1 IFT57 IL11RA IMPG2 ITGA9 KCNH5 KCNJ5 KREMEN1 LAMP5 LDLRAD3 LEF1 LGR5 LHX8 LMO2 LOXL1 LRIG3 LRP4 LRRN1 MAF MFAP4 MID1 MMP2 MSR1 MYO1B MYOT NAV2 NCOR2 NEFL NET1 NKD1 NKD2 NOTUM NPNT NPS NRCAM NTN5 NTRK1 NXPH3 OCA2 P4HA2 PATJ PAX3 PCDH8 PCOLCE PCSK9 PDE11A PDGFRA PDIA5 PDLIM4 PGM5 PLCB1 PLEKHF2 PLXDC1 PMP22 PPFIBP2 PRAME PRCD PRPH PRRX1 PSAT1 PTBP3 PYGL RAB11FIP2 RASL11B RGL1 RNF43 ROR2 RSPO1 RTTN RUNX2 SELENBP1 SERPINF1 SERPINH1 SGCD SHOX2 SIPA1L2 SLC1A3 SLC7A8 SLFN11 SLIT2 SP5 SPRY2 SYK TENM3 TGFA TGFBI TH TMEM132C TMEM51 TNC TNFRSF11B TNFRSF19 TOGARAM2 TPH1 TRABD2A TSPAN9 TTC6 VIM VSTM2A WIF1 WNT11 WNT16 ZFPM2 ZIC2 ZIC5 ZMAT4 ZNF385C ZNF804B ZNRF3

Column: 12967_2023_4211_MOESM5_ESM.xlsx-Gene_signatures_sankey-MAGIC
Genes (242): ABCC8 ADCYAP1R1 AGTR1 AKR1C2 AKR1E2 ANKRD30B ANKS1B AQP4 ARHGAP15 ASIC1 ASS1 ASTN2 ATP2B3 B3GAT1 B4GALT6 BARHL1 C14orf39 CA4 CACNA1A CACNA2D1 CACNG2 CADPS CAMK1G CAMSAP3 CAP2 CD200 CDH1 CDH18 CDH23 CDYL2 CELF4 CES4A CHGB CHL1 CHN2 CHRM3 CHST1 CNPY1 CNTN1 COL27A1 CPEB3 CPNE4 CRHR1 CSRP2 CTTNBP2 CXCL14 CXXC4 DAPK1 DCX DDX31 DGKB DIRAS3 DISP3 DLGAP1 DLX5 DOK5 DOK6 DPP6 DRAXIN DSC2 DSCAML1 DYNC1I1 EBF1 EDIL3 EFCAB5 EN2 ENC1 EOMES EPHA6 EPHA8 EPHB1 ERBB4 ESRRG EXPH5 EYS FEZF1 FHDC1 FIGNL2 FOXG1 FREM3 GABBR2 GABRG2 GFPT2 GFRA2 GLRA1 GLRA2 GNAL GOLGA8B GPR12 GRM1 GRM8 HLF HPCA HTR2C HUNK IGSF21 IGSF3 ISLR2 ITGA2B KCNA1 KCNA5 KCNB2 KCNH7 KCNIP4 KCNJ2 KHDRBS2 KIAA0319 KL KLHL13 KLRD1 LEMD1 LGI1 LHX1 LHX4 LHX5 LINGO2 LMX1A LPAR4 LRRC38 LRRC4 LRRC7 MAB21L1 MAK MAL2 MAPT MID2 MMD2 MPP3 MYB MYO10 MYT1 MYT1L NCAM2 NETO2 NEURL1 NEUROD2 NEUROG1 NEXMIF NID2 NNAT NPAS2 NRN1 NTF3 NUDT4 NWD2 NXPH1 OR2J3 OTX2 PAPPA2 PCDHA1 PCDHB7 PCDHB8 PCDHGA1 PDE1B PDE1C PDE4B PEX5L PLPP4 PLXNA2 PMP2 PRL PROKR2 PTGER2 PTHLH PTPN5 PTPRO PTPRR PTPRZ1 PYGM RALYL RAPGEFL1 RASSF8 RBM24 RFLNA RGS7 RGS7BP RIPOR2 RIT2 RND1 RND2 RNF144A RPGRIP1 RPH3A RREB1 RSPO2 RSPO3 RTL4 RUNDC3B SAMD3 SEZ6 SGK1 SH3GL3 SIX1 SIX6 SLC10A4 SLC16A14 SLC24A2 SLC24A4 SLC6A3 SLC6A4 SLCO5A1 SLFN13 SMIM24 SMOC1 SNCAIP SPOCK1 ST18 ST8SIA2 SV2B SV2C SYCP1 SYNJ2 SYNPR SYT4 SYT6 TAFA2 TANC2 TBR1 TENM1 TENM4 TES TFAP2D TIGAR TLL1 TMEM132B TMEM255A TMEM63C TMTC2 TNIK TRIM9 TRPC5 TRPM3 UNC5D VASH2 VSNL1 VSTM2A WNT7A YPEL2 ZBTB18 ZBTB38 ZNF385D ZNF804A
